Paper: PMC9468461 (part 1 of 2)
Source: Rummagene, which extracts columns of genes from supplementary tables. Genes are given as human symbols even where the study used another organism, and not in the table's order.

Column: Table_4.xlsx-new_detected_acK_sites_3829-Gene_name
Caption: newly discovered acetylated sites (Figure 2E), corresponding to 710 acetylation proteins (Figure 2F and **Supplementary Table 4**)  Mapping the identified acetylated sites and proteins to known databases  Click here for additional data file
Genes (1535): DBN1, BCAS1, CCNYL1, WAC, SYT7, LSAMP, GLUL, ERBIN, ERCC1, UBA3, NDUFAF6, CSDC2, MYO5A, PACSIN1, YLPM1, PCCA, PPP1CA, HSP90AA1, EZR, ERH, PFN2, RPL32, IPO5, SSBP1, TLN2, GPR37L1, CADPS, CRYM, CPLX1, TCEAL3, MAP7D2, MYB, TUFM, PSMA3, ACADL, RPS17, NAXD, WDR37, BRSK2, ATP6V1D, HYPK, ARPC3, DNM1, ACOT2, MADD, MARS1, HIP1, SMAP2, PHLDA3, GOLGA4, DDX46, AP1M1, DYM, AHCYL2, IDH1, FAHD2A, ACTR10, PAFAH1B2, IMPA1, OGDHL, CRTC1, ADRM1, RALA, PPP1CC, EIPR1, COX7B, GUK1, CLCN6, FLAD1, AP2B1, UBE2N, NAPA, EWSR1, KRT15, RANBP10, ARL6IP1, NDUFA10, NUCLEOLIN, PNPO, UBE3A, CCDC90B, DOCK10, GAPDH, SYT2, MAPK8IP3, PCDHGC5, EEF1A2, TARS1, NPTN, DYNLL2, PSMD2, SYNGAP1, CUL4B, C1QBP, ATP1A1, TPI1, RHOG, ADPRS, ACAT1, TCOF1, SMAD4, ANK2, MACF1, LANCL2, DNAJA1, PADI2, CAND1, RPL35A, GDA, FKBP3, ATP5PD, PGAM5, MTPAP, PSMD11, LMNB1, THNSL1, TIMM10, NIF3L1, PREB, UCK1, FBXO11, VPS50, BCAT1, GLUD1, H1-2, GNAO1, RANBP3, HNRNPA0, ARPC5L, MDH1, SQOR, PSMD6, ZNHIT1, ZNF512, MAP1A, SYP, NUCB1, ABCE1, PRDX1, RHOA, NUDT13, PELP1, PDHX, ADPRH, TP53BP1, STRAP, SYNE1, TUBA4A, ARID1B, PTPRZ1, ARVCF, DDOST, MDH2, COPA, MRTFB, AP3S1, RAB23, TAGLN2, GDPD1, ITGB1, VAPA, TPM1, PCDH19, FBLL1, TECR, PGP, CORO1C, PPP2CA, PSMD1, COX6B1, LACTB2, EPB41L3, THUMPD1, MECR, PPP2R5B, DIRAS1, EIF5A, JADE3, NT5DC3, RNF214, MRPS35, PFKL, CAMK2G, DCTN1, RBM33, AFG3L2, GABRB3, PDK3, LDHB, TUBA1A, NIT2, SRGAP2, NAP1L5, PPIG, NSF, GPHN, PFN1, IQSEC1, GABARAPL2, KCNIP4, AGAP3, MAPRE2, TAF11, MFN2, BLMH, CACNA2D1, CASK, DNAJB4, KAT6A, KCTD12, FASN, HINT1, SH3GL1, CTSD, ZFR, GBA2, DAZAP1, SFPQ, TUBA8, TRIM28, H1-4, TSFM, UBA1, CRMP1, SLC25A11, MPC2, CTBS, PRKCE, SAT2, GNB2, ANP32A, APOE, SARNP, DYNLL1, ATP5F1E, PABPC1, DBI, TF, NDUFAF7, NDUFA3, PDK2, PSMD14, SHANK2, DOCK6, PYGM, DNAJC11, SH3GLB2, KCNB1, IMMT, HADH, WARS1, MMUT, ECI2, LIAS, CLTC, SMDT1, PLCB1, DNPEP, SORBS2, PNPT1, POLD3, HSP90AB1, JADE1, ATP2B1, MKLN1, ALCAM, ASL, ATOX1, ABCB10, ACLY, AHCYL1, DHRS7, LUZP1, ALDOA, OGT, SF1, PPP1R7, HSP90B1, PTP4A1, PDCD5, SACM1L, PSMB5, MPP1, PDIA3, RPS3A, TUBB4A, ROCK2, MAT2A, PRDX5, CCDC127, NACA, GGCT, SYN2, PBRM1, ATP5PF, YEATS4, ATP6V1C1, PLEC, ACYP2, PPP3CA, HMGN3, MAPT, RASA2, VAMP2, NIPSNAP1, USO1, CTNNB1, SEPTIN9, GRIN2B, PURA, COX5A, SORD, UGP2, SPG7, EXOC1, SEPTIN7, EIF2S2, HSPG2, TOP2B, SGTA, KDM6A, NDUFS6, NDUFC2, SNAP25, MTX1, KCNIP3, ALAD, NHERF1, DGKB, CD47, CSRP1, GLTP, GSN, DHX15, CCT4, GNG13, PTK2, CORO1A, PSMA5, VCL, TPRG1L, DHODH, SYNJ1, HM13, GLS, PITPNA, VPS45, PHIP, APMAP, CMYA5, YTHDC1, MYH11, BORCS5, TCEAL5, CSNK2B, CERT1, GNB5, FABP5, CD82, MIA3, BIN1, FLOT1, MRPS10, DPP3, CRYAB, RAB1A, PLCB4, RPS12, SPTBN2, ANXA6, NOP58, SRC, S100A8, NDUFAF4, DPYSL5, CTNNA2, NCALD, GGPS1, CACNG8, STUB1, CCDC136, MGLL, RAB5A, PFDN6, CIPC, ITGB8, MCTS2, BPHL, HK1, FAM162A, RPS2, HSPD1, CEP41, PTRHD1, ACTN1, UQCC2, LEO1, SNU13, MRPS22, ETFDH, MARCKS, APIP, KCTD2, RGS7, DAG1, FEN1, ALDOC, SPARCL1, HNRNPC, NDUFA8, ARPC4, CLTA, RTN3, JMY, TADA3, AK1, TNC, CNOT1, CADM1, PGK1, CP, RAPGEF2, CARS2, STX1B, PGM1, MBP, PDPR, HMGB1, GNAL, SND1, USP5, MRPL13, USP24, MTCL3, PHACTR1, ITPR1, AKT1, CDC42BPB, SEPTIN5, ADAM22, ARCN1, CREBBP, PFDN5, GOT1, AKAP8L, PRDX3, CMC2, RPS21, NAP1L1, CALB1, SIK3, UQCRC1, RPL7A, AK4, CARS1, GPS1, SMPDL3B, DPYSL4, NRXN1, RAB1B, DCTN6, PSMD8, SLC25A5, EP300, STMN1, KMT2C, NEFH, GNAI1, SYN1, CRAT, TIAL1, NFASC, RUFY3, CPLX3, NDUFB7, SLC35A4, ACTA2, GAP43, PPAT, NAPB, PITRM1, KRT1, CLDN25, YWHAE, FAM169A, PLP1, CAMSAP3, RAN, NDRG1, HCN1, FDXR, PAICS, PRODH, MAPRE3, DLST, EIF3A, WDR1, MACROH2A2, ABHD10, CZIB, DLGAP4, USP7, BSN, SLC2A3, ARHGEF10, CSTB, TPT1, AGPAT5, ATP2B2, NYAP1, FNBP1L, FLNA, WDR47, C2CD5, FKBP2, UCKL1, SYT1, ATP1B1, PARS2, DLG3, ALB, CACNB4, SRFBP1, MAP4K5, HELLS, CLEC16A, ERC2, NEFL, SNCA, EIF4A2, NDUFS4, AIMP1, PI4KA, HSPA9, NDUFA7, CTNNA1, YWHAG, RPL28, CLCN3, KARS1, ATP2B4, CAP1, ANLN, CETN3, DARS1, RPS15A, KAT6B, RTN4IP1, CBX1, CHCHD3, QDPR, RPS4X, NPEPPS, PPIF, SLC12A5, PHF24, CRK, KLC4, BAIAP2, PIP4K2B, ISYNA1, RPS7, ATP1B3, KIAA0513, INPP4A, NUDT4, ADD1, WASF1, U2SURP, LARS1, LYPLAL1, CPNE6, MAPK10, HSPA4, HP1BP3, RASAL1, OTUD4, NOC3L, MAIP1, NOVA2, VDAC1, EHD4, AFDN, TOMM5, DDX6, ADGRL3, TALDO1, MAG, RABGAP1L, DPYSL2, NUBPL, MTMR1, CA2, ASRGL1, TOM1, RPS10, ATP6V1H, MLLT3, PFKM, CUL2, ME3, HNRNPA3, PRXL2B, TJP1, PSME3IP1, SPTBN4, ACTN4, NECAP1, NRXN2, LGI1, ALDH18A1, ATG4B, AHI1, HNRNPA1, PGM3, TMOD1, GFER, AKT3, DDX23, GDI2, CKM, SLC1A2, ATP5PB, CLIP1, RIOX2, TOM1L2, DLG4, ATP5PO, SNX2, RIC8A, CPNE4, ADD2, DNAJC10, CCT7, MAP2K1, PRDX2, PURB, ARFGAP1, CISD1, OGDH, MTARC2, SCG2, FKBP1A, NPAS2, MAP4K3, TPP2, SAFB, SCAI, SAP30BP, PTGES3, CKB, VAT1L, HNRNPH1, AP3D1, MRPL53, CADM3, ARPC2, RAI1, GOLGB1, MPP7, PTPRN2, TIMM50, COXFA4, VCAN, RTN4, MED1, ABR, ITPA, COPS3, PMCH, SH3BGRL, ADSS1, SPTB, HSPA4L, AP2M1, NUP205, PGD, TOX4, IDH3B, ANKFY1, EP400, SNRPD2, SOD1, MYH9, CYB5R1, ERMN, GPM6B, HMGN2, CTBP1, GMPR2, GDI1, PFKP, RPL10A, BASP1, FAHD1, CYFIP2, ACSS1, STXBP3, ECHS1, DLG2, SNRNP35, PDCD6IP, SCP2, PRXL2A, DCPS, SLC4A10, ATE1, ATP5F1A, TSLIG3B, PRRC2C, PSMA4, HAPLN1, PPP1R14A, STK24, BCL11B, UQCRFS1, HNRNPA2B1, PSMA6, YWHAZ, MATR3, PITPNM2, EIF3C, PAK1, DTYMK, USP4, LARS2, ADCY2, CTNND1, LAP3, XAB2, RPLP0, MORF4L1, UAP1L1, HSCB, ATP6V1A, H2AZ1, PSMB2, ACTR3, CAP2, H4C1, SNX5, TMEM35A, SULT4A1, DPP6, AJM1, KCNMA1, HEPACAM, DKC1, NARS1, RPS28, FARSB, HNRNPUL2, GUCY1A2, TPM3, TUBB2A, CSDE1, USP15, NSFL1C, H2AC12, CRIP2, CBR3, ATP6V1E1, ARSB, ZC3H18, CTSB, ANAPC7, OSBPL1A, GPD2, OSBPL9, FLYWCH1, ACO1, RABGGTA, PSMD7, SET, TOMM40, DCTN3, IGSF8, MLLT6, CDC42, ILF3, GRAMD1B, EEF1G, SRCIN1, NBEA, VDAC2, ALDH1A1, HNRNPR, ATIC, ABHD6, IDH3G, SRR, MYH3, SNX6, RAB9B, ASPHD2, PIP4K2C, PDHB, HAPLN2, MSL1, INA, PJA2, OPCML, CD2BP2, PPM1A, FN3K, ENO2, STX2, ACADSB, LRP1B, GSTM1, EIF4G1, FHL1, PAK3, AMPH, LDHA, GNS, COPS2, PTPN11, GPRASP1, PDXP, CYFIP1, THY1, SLC6A11, KIF21A, ACTN2, CLIC5, NEXMIF, PCBP2, YARS1, LYSMD1, TUBB3, CCT5, VSNL1, SEC31A, EXOC6B, ARGLU1, PRPF40A, MAPK1, EPB41L2, ATXN10, ADK, NDUFS5, OGA, ARPC1A, HOMER1, NCAM1, NDUFV3, RPLP2, HDHD2, GAD2, GFAP, SLC4A4, PRKAR2B, DNAJC5, FKBP4, DHX9, NONO, EPB41L1, CUX2, EIF5B, ATP2A2, RAP1GAP, PRKCB, GRIA4, GNAI2, SFXN3, ARF3, PRKAR1B, SF3B3, ACTR2, MRPL12, RBBP6, WBP2, IDE, NLRX1, FXYD7, PSMA7, TRMU, MCUR1, SRSF4, ATP2B3, SUCLG1, NWD2, KAT7, PFDN1, ATAT1, WBP11, PDE1A, ATRN, CALR, CLIC4, NUMA1, EIF3L, MT-ATP8, TNR, TUBB, CLPP, TIMM9, CCT2, SKP1, HACD3, TXNRD2, NDUFAB1, ACTB, RSL1D1, NIPSNAP3B, DYNC1H1, HOMER2, TPD52L2, PRKACA, CCT8, ALDH7A1, SLC6A1, CBS, BRPF1, DCLK1, NFIC, PRPS2, KRT76, CHMP4C, WAPL, PHF5A, TRIM9, SH2B1, TPPP, IDH2, RASGRF1, PHYHIPL, HEXB, CPNE7, THRB, GLYR1, PREPL, RIC1, SLC30A9, TMOD2, CNOT12, CDK5, SUGCT, PACS1, PDHA1, FLII, GPRIN1, CORO1B, CEND1, ACSL6, ATP5F1C, SPR, ADD3, ETFA, MRPS9, PHKB, HSPA8, SPTAN1, COIL, DNAJB6, SELENBP1, UBE2L3, MEAF6, SLC25A4, NDUFB4, CAMK2D, LARP4, APC, DNAJC6, HINT3, GNAS, COASY, AARS1, SMPD3, MCCC2, GDAP1L1, SCCPDH, NOLC1, PSPC1, ATP6V0D1, NRGN, RARS1, MEF2D, OXR1, GART, SELENOW, TOMM70, TSPAN2, GSTZ1, BCKDHA, ACSL3, ANK3, STIP1, HSD17B4, RAB39B, CAMK4, BCLAF1, PTPRD, CAMK1D, MTRES1, ASPA, AP2A1, LACTB, CAPN5, SPTBN1, APP, PSIP1, RIDA, SLC8A2, EIF3D, MAP1B, MGST3, ST13, ATL1, RANBP2, ACOT7, DSTN, NDUFS1, HSPH1, DDAH1, TAF2, ABAT, MYO1D, GDAP1, SSB, KPNA6, SIRT2, KCTD16, ECH1, UBE2E3, LYPLA2, AKR1A1, PPP2R5A, H1-1, PRPSAP1, NCK2, RAB8A, HDGF, NDRG2, PAXBP1, ILDR2, TCEA1, NDUFB1, GRIN1, ABI1, PTMS, MLST8, DDT, GNB1, ECHDC1, NADK2, EEF1A1, RAB3C, YWHAB, RPL18, CSE1L, RPL31, ACADS, MTX2, OXCT1, TPPP3, CFL1, MECP2, ACOT13, PRKAR1A, MAPK3, EHD1, SF3A1, PPP2R2A, NRCAM, MT3, TEF, COG3, IPO7, MRGBP, ATP5MF, PSMA2, CHD8, H2AZ2, PPP2R5E, PALM, SEPTIN8, PTPRN, GNA11, NDUFB3, RAB14, CAMK2A, KRT2, SNX12, KHDC4, GATD3, ATP5ME, SRSF5, SIRT5, LASP1, DYNC1LI1, SEPTIN2, SAE1, COX7A2, SEPTIN3, VDAC3, MAML1, ABCB7, CANX, ATAD1, PEBP1, DLGAP3, ARSJ, OLA1, SLC25A3, SLC27A4, PSD3, SEC14L2, NDUFS2, PMPCA, VBP1, ANP32B, RAP1GDS1, PFAS, AP2S1, MAPK8, CPLX2, AKR1E2, PKM, RUVBL2, HNRNPU, GCDH, VPS35, BRPF3, PLS3, CNTN1, HDAC2, EEA1, CLDN11, MTPN, TAX1BP1, SLC25A24, CPNE5, HNRNPK, UBR4, EMC1, ELOB, NTM, H3-3A, GPI, ARHGAP5, MACROD1, NIPSNAP2, REXO2, KANSL3, DARS2, MAP4, AUH, CPEB3, DHX16, GLRX2, GARS1, TPP1, CNP, EIF1AX, PPTC7, TUBG1, ATP1B2, OPA1, PSMD5, PHYHIP, PLCL2, PRKAR2A, SUGT1, PLPBP, NDUFA2, SNX27, RALYL, KYAT3, CAPZB, RAMAC, EEF1AKMT2, NT5M, CISD3, DNM1L, CCSAP, MAP2, AP3S2, MAP6, ETFB, NRXN3, HARS1, SORBS1, SLC3A2, UBE2V2, ALDH9A1, SLC25A12, PIP4K2A, FDX2, NUCKS1, GJA1, ACAD8, NCDN, KHDRBS3, ARID1A, STK25, DOCK4, ITPKA, IARS2, CHAMP1, PPID, KHSRP, SRRM2, HUWE1, CTNND2, UBXN6, CLASP2, SMARCC2, SFR1, SNX4, CD200, SEPTIN11, HNRNPM, DLAT, CYCS, IDH3A, AP3B2, PNN, UCHL1, ALDH1L2, SMARCC1, ROCK1, NDUFV1, NPM3, CSNK1G1, SUMO3, NAXE, MPI, DMXL2, SNRNP40, PSAP, NEBL, FN3KRP, SDHB, ATP1A3, PRKRIP1, PCYOX1, SLC25A23, DPYSL3, TUBAL3, VCP, ESF1, SNCB, CCDC51, PRDX6, CAMKV, BTBD8, PTPA, PRELID3A, ZC3H13, BRSK1, RBM25, DDX39B, ITGA7, RPS13, CAB39, SMARCE1, PYGB, UBE3B, RACK1, FTSJ3, RARS2, BSG, PI4K2A, ARHGEF7, BAG5, GTF2F1, WRNIP1, UQCRC2, SUCLA2, RAB31, GSR, ALS2, TTC33, ARRB1, PPP2R5D, HNRNPL, GRM7, NEGR1, EEF1B2, CS, THOP1, H2AX, GPT2, PHGDH, KIF2A, OMG, PPP3R1, FECH, RPS11, AAK1, RPS19, MYEF2, LRRC8B, HIP1R, ATP5IF1, PRKCG, DLD, YWHAQ, NUDC, TNRC6B, GSTM5, MOBP, IVD, SV2C, RPS27, BZW1, BRD4, AGRN, NCKAP1, RAB11B, GCAT, EFHD1, HSPA12A, H2AJ, SHFL, ALDH1L1, IARS1, SYNPO, SYNCRIP, ELOC, ACSS2, DNAJB2, GABBR2, PTPN22, ACTR3B, LRRC8A, STXBP1, SCN2A, ADH5, SUGP2, RAPH1, TCP1, NUP133, TRIM33, RPL12, SV2A, PCMT1, RPS3, GSTA4, RPS27A, PPME1, CAPZA2, ILF2, DNAJC19, LY6H, ATP6V1B2, DIS3, SEPTIN6, TYW1, GAD1, DCTN4, ESD, RPH3A, MPP2, RILPL1, SIRPA, FH, HADHA, GRIA3, MCU, ARIH1, RPL17, UTY, MTHFD1L, STARD10, RTCB, STX1A, RPL3, TARS3, SRI, RPN2, DYNC1I1, COTL1, RHOT2, PPP2R1A, NAPG, VWA8, CFL2, MSN, ERLIN2, NAE1, MAGOHB, EEF2, MAP2K4, MCCC1, TSGA10, PGAM1, DLGAP2, SAMM50, PPFIA3, ARL6, DDX1, OXNAD1, MAP6D1, PPA2, PCLO, RBBP9, SEC13, HMGCS1, ZNF207, TMED10, ATXN7L1, FABP3, NAMPT, GET3, KCNIP2, SH3GL2, YWHAH, RALBP1, SMIM29, VPS4A, COX6C, ACTR1A, LONP1, PREX1, BRD1, SARDH, PTPN5, CBFB, H2BC3, TAGLN3, UBE2M, SACS, AP1B1, PPP5C, LNPK, SH3BGRL3, ATP1A2, ERC1, FAU, BPNT1, FSCN1, KANSL1, CCT6A, ENSA, PMM2, DCTN2, HERC4, XPO7, NMNAT2, DNM3, ZDHHC8, GPM6A, SBF1, LIMS1, THOC2, MTREX, MYH10, RAP1B, RAB5C, MACROH2A1, RNPEP, L2HGDH, HIBCH, LMNB2, RPL7, H2BC11, DDX5, PPA1, CTTN, CUEDC2, PIP5K1C, VAPB, ACTBL2, RPL18A, RAB6B, NSD3, NIT1, CADM2, CDC50A, GRIA2, TSNAXIP1, ACAD9, CORO2B, DNAH5, GNG2, SV2B, NMRAL1, TKT, GRM3, TSR2, AP2A2, UBA2, SLC1A3, SNAP91, FUS, DHX38, MSRB2, GPD1L, PSMA1, VPS29, RANBP6, BOD1L1, RAB3A, TRAP1, ALDH5A1, RAC1, NEFM, SFXN5, TFG, GNAZ, BICRAL, DDX42, ITFG1, SPECC1, HIRIP3, CPT1C, PTMA, ACO2, OCIAD2, FERMT2, SUB1, CACYBP, RTN1, ATP5F1B, TRIM32, PAFAH1B1, RHOB, CAMK2B, PGAM2, PALS2, DDAH2, CPSF6, ANKS1B, PRPF40B, CALB2, KRT5, ATP6V0A1, CAPNS1, CCT3, TNPO1, PRCC, DGLUCY

Column: Table_4.xlsx-mapped_CST_sites_669-Gene_name
Genes (391): PPIB, VDAC3, PSMA6, LYPLA1, HSP90AA1, NAPG, RYR2, NDUFA7, MLEC, NDUFB6, RPL3, PACSIN1, CCDC90B, PLP1, AFG3L2, LASP1, ATP2B2, ACAA2, PPA1, QDPR, BCL9L, NDUFAB1, ABCB8, GOT2, CBR4, HMGCS1, ACAD10, ALDH2, ALDH1A1, BCKDK, HSD17B10, ANXA5, RPL10A, BBS4, LACTB, CMPK1, SPAG7, SLC25A4, PITRM1, PNPT1, NDUFA10, PPIF, TF, ACO2, GSTA4, ARPC1A, UQCRQ, LETMD1, THOC5, CFL2, NIT2, CAVIN2, MAPRE3, COX17, REXO2, ARPC2, GLRX5, CS, NDUFA9, SUCLG1, HSPA5, EP300, GLS, DHX15, VDAC1, CANX, ST13, CLIP2, MACROD1, LAP3, CAP1, PGK1, NDUFA5, PMPCA, DDT, ARL6IP1, PGAM1, REEP5, NDUFA12, ALDH5A1, HSPD1, SF3B1, RPS2, MLLT1, CUL4B, SMAD4, CAMK4, MED1, ACTBL2, EEF1A1, RHOT2, TPPP, HNRNPA2B1, UQCRB, MARCKSL1, SPTAN1, SARNP, HDAC1, UQCRH, ECH1, GLUD1, HDGF, ACLY, VSNL1, SLC25A1, NFIA, MAPK8, PFKL, DYNLL2, RPL27, MSN, SACM1L, ATP2B3, NDUFS4, SSBP1, THRAP3, HINT1, FKBP1A, UBA2, GDI1, PCCB, PCCA, LYRM4, ARPC3, HNRNPU, RHEB, TUBA1A, ATP5F1C, STOML2, ECHS1, PPM1G, MDH1, TKTL2, LYPLA2, MRPS26, CFL1, DTYMK, BRD3, DNM1L, FSCN1, DDX6, TUBA4A, RIC1, COX4I1, FKBP3, CYB5B, GSTP1, CPSF6, DHRS4, RUVBL1, PABPC1, ANXA6, KRT5, HSP90B1, IMMT, ATP5MG, HIBADH, AP2A1, NDUFB10, NIPSNAP2, ALB, PRKAR2B, MRPL12, PCNP, RPL35A, RPS3A, SULT1C2, SHMT2, STX1B, DTD1, NDUFA13, VDAC2, ATP6V0A1, RPS4X, NUCLEOLIN, EXOC2, PDHA1, OTUD4, GAD2, GPI, HSPH1, PRDX5, DNAJA1, DUS3L, NHERF1, CRIP2, PPP1CC, ATP1A1, PRDX1, AK3, IARS2, UPF1, EHD4, TCF20, GCAT, MYH9, PYGM, CYC1, PIK3R4, ME3, GSTM1, NDUFS1, EEF1B2, ALDH4A1, KHSRP, PURA, RPL31, AP1B1, UQCRC2, ACTN1, PRDX2, IMPA1, CCT3, MTHFD1L, COQ6, PADI2, ATP1B1, PDAP1, MGST3, MAPRE1, NDUFA2, GOT1, PEBP1, CKB, FASN, DYNC1LI1, AGPAT5, ACTB, AGL, SUCLG2, SFXN3, GRPEL1, CLYBL, CARS1, IDH2, HNRNPA3, BRD1, GLOD4, DBT, GLO1, PDIA3, RPS5, YWHAG, ALDOA, LMNB1, AUH, TUBB, HK1, HSP90AB1, DGUOK, PAXIP1, GPHN, CLDN11, TUFM, SMARCC1, OXCT1, PGP, HIBCH, DSTN, UQCRC1, IDH3B, GMFB, ALDOC, PPIA, OXSM, NDUFV1, EPRS1, SDHB, DDX46, NDUFB9, CKM, DPYSL2, USP14, NAPB, YWHAE, ACTN4, CAT, MDH2, HSPA8, DDAH1, FTSJ3, YEATS4, SAR1A, BRPF3, STIP1, PCP4L1, DECR1, CYCS, YLPM1, CBX1, EEF1G, RPS27A, RIGI, MPST, ETFDH, BAZ1B, THUMPD1, BRD2, PPAT, ADAR, MTPAP, VPS45, ZMYM2, AKR1A1, SLC25A12, CLPP, ALDH1L1, GLUL, SCP2, ADH5, NOLC1, RRP9, NOP58, ADK, RPL22, DLAT, MBP, MCCC1, CHCHD3, PTMS, MTHFD1, RPS11, MCUR1, NCOA2, GSR, GSTK1, SLC25A3, TUBA8, TEF, PPA2, IDE, CNP, ACSF2, YWHAZ, DLD, ACAT1, DLGAP4, SIRT2, GSTZ1, ING4, HNRNPA1, NDUFS3, PGD, ATP6V1A, ACSF3, NPM1, AHCYL1, SAE1, ABAT, COXFA4, SRFBP1, AMPH, SP3, PI4KA, AP2B1, PARK7, HSPA9, TRAF3, DBN1, NDUFS6, CAND1, PSMC4, RPL19, YWHAH, OGDH, P4HB, WDR11, SOD2, HADHB, HADHA, SMCHD1, ZMYND8, ACTA2, PSMA1, C1QBP, RAI1, TUBB2A, UGP2, DEK, HAGH, SLC25A5, NAPA, CALR, CREBBP, FH, PDHB, RSF1, RPS24, TMLHE, VPS35, ACO1

Column: Table_4.xlsx-mapped_uniprot_sites_178-Gene_name
Genes (141): TKT, GSN, DDX1, YWHAE, KHDRBS1, SRSF1, FSCN1, HSPA8, TRIM33, SPTAN1, SSBP2, TUBB4B, ECI2, TUBB2B, NDUFS6, EEF1A2, DNAJA2, HNRNPU, PRR12, CCT6A, CREBBP, COX6B1, PCNP, RIGI, HSPA4L, ANAPC7, ECI1, TUBB2A, STMN1, YWHAQ, AP1B1, IMPDH2, SRSF3, HNRNPL, PGK1, TCOF1, SACS, NAP1L4, HSPA5, SMARCC2, LMNA, CLPP, HSPD1, PGD, KMT2A, HARS2, GTF2F2, CLIC4, NADK2, CLYBL, OXSM, CSRP1, RPL4, SUMO2, PDHA1, TPR, LTA4H, HMGB1, IARS2, HNRNPAB, RPL37, PHB2, BRD8, PPM1G, HMGCS1, ECHS1, SNU13, HNRNPC, NDUFS1, TSN, INA, BOD1L1, GDI1, TUBB, BCLAF1, EPRS1, RAN, ARPC3, VAPA, GLUD1, HIBADH, DCPS, PGAM1, MTPAP, CCT4, SLC25A24, MYH9, ALDH6A1, RPS11, HSPA9, ATP5F1C, TMSB10, ZFR, SPTBN1, ACTN4, CLTB, MPC2, RBM14, NUCLEOLIN, CDK5, TRERF1, YWHAB, GOT2, ANXA6, VCP, PRODH, PFKP, DYNLL1, HSP90AB1, SLC25A11, TUBA4A, PUF60, DCPH1, PURB, CRIP2, HPRT1, PKM, FKBP1A, MTAP, ARHGDIA, KIF2A, TUFM, MECP2, KAT7, PAFAH1B1, DNAJC5, CCT7, KANSL1L, NAP1L1, SIN3A, THRAP3, PSAT1, MED12, MSN, ATP1A1, DECR1, FLNA, ARIH1, FASN, DLD, LDHB
